Paper: PMC4162187
Gene lists read by software from the paper's tables and supplementary files (Rummagene). Names were converted to human gene symbols, whatever the organism studied; row order is not kept.

Column: supp_M114.566554_jbc.M114.566554-3.xlsx-Normal-Protein
Caption: Supplemental Data
Genes (5): COL12A1, COL1A2, COL6A2, COL6A3, COMP

Column: supp_M114.566554_jbc.M114.566554-3.xlsx-Diseased-Protein
Caption: Supplemental Data
Genes (6): COL12A1, COL14A1, COL6A1, COL6A2, COL6A3, COMP
